Paper: PMC13104108
Gene lists read by software from the paper's tables and supplementary files (Rummagene). Names were converted to human gene symbols, whatever the organism studied; row order is not kept.

Column: v1.xml-Table_1-Primer
Genes (6): CCNA2 CYP17A1 CYP19A1 ECT2 RPL15 RPL19

Column: v1.xml-Table_4-GeneSymbol
Genes (36): ALDH1A1 AOX1 AS3MT ATP13A3 CENPU CHST15 CYP17A1 DSN1 DYNLT3 EGR1 ESCO2 FBXO32 FOS GMNN H2BC14 H4C2 HMMR IGFBP5 JUN KIF15 KIF22 KNTC1 NCAPG NDC80 NDRG4 NPHS2 NUSAP1 PARPBP PHGDH PRSS23 PRSS35 SLC7A5 SUMO2 TAAR6 TAS2R10 TTF2
